Paper: PMC3317689
Gene lists read by software from the paper's tables and supplementary files (Rummagene). Names were converted to human gene symbols, whatever the organism studied; row order is not kept.

Column: ijms-13-02810.nxml--Gene_Name; ijms-13-02810.pdf-0-Unnamed_0; ijms-13-02810.pdf-1-Unnamed_0
Caption: > EIF4A2 > TOP1 > CYC1 > ACTB > GAPDH > RPL13A > B2M (**Table 2**)  Ranking of reference genes in endometrium using the geNorm (M value) and NormFinder (stability value) algorithms. Lower M or stability value indicates more stable expression and vice versa. Genes highlighted in bold were those ranking consistently in the top half of the table using both algorithmsYWHAZUBCATP5BSDHARN18S1EIF4A2TOP1CYC1ACTBGAPDHRPL13AB2MBest combination of genes
Genes (11): ACTB, ATP5F1B, B2M, CYC1, EIF4A2, GAPDH, RPL13A, SDHA, TOP1, UBC, YWHAZ
